Gene lists read by software from the paper's tables and supplementary files (Rummagene). Names were converted to human gene symbols, whatever the organism studied; row order is not kept.

Genes (69): AGAP1, AK2, CTTNBP2, B4GALNT3, ANO3, SYN2, TACC1, MKLN1, MEGF9, REDIC1, DOCK2, PRDM2, B2M, ELMO1, ATM, RBM46, NPAS3, TEX15, FBN3, RIOX2, SOX6, ZFYVE16, UGGT2, MAGI2, UTRN, XKR6, BICRA, FBXL5, MACROD2, ABCA4, CIT, GDAP2, SLC38A9, SLIT3, KHDRBS2, SGTB, MGAM, NTM, REEP1, PAK1, ANXA10, EVI5, BCORL1, SNX25, CCDC7, SLC27A6, PTPRD, CYTH4, TRPC4, SH3TC2, NELL1, PDE4B, WDR59, TMEM87B, ZSCAN25, THAP9, SNRPN, CPNE4, SMOX, TNFRSF21, PPP1R3A, EVA1A, HAUS5, MED12L, NRXN3, PCTP, FBXO16, ACAP2, LPP
Column: cir-23-0679_supplementary_tables_suppst1-st11.docx-5-Motif_On_Strand

Paper: PMC10985478
